Paper: PMC13566342
Gene lists read by software from the paper's tables and supplementary files (Rummagene). Names were converted to human gene symbols, whatever the organism studied; row order is not kept.

Column: v1.xml-Table_1-GENE
Genes (6): BCR, EGFR, KRAS, MET, PDGFRA, PIK3CA
